Gene lists read by software from the paper's tables and supplementary files (Rummagene). Names were converted to human gene symbols, whatever the organism studied; row order is not kept.

Genes (7): AOPEP, DENND1A, FSHB, KRR1, RAD50, THADA, YAP1
Column: biomedicines-10-00540.nxml--Gene_Locus
Caption: ovarian function but are related to apoptotic and proliferative functions of the cell [85]. **Table 3**  Single Nucleotide Polymorphism Identified by Different GWAS Studies in Women2p16.3DENND1A8p32.1C9orf3ARL14EP, FSHB12p12.22q.34YAP1THADAFSHBRAD50KRR18q24.2

Paper: PMC8945152
